Paper: PMC11696432
Gene lists read by software from the paper's tables and supplementary files (Rummagene). Names were converted to human gene symbols, whatever the organism studied; row order is not kept.

Column: ao4c08293_si_001.pdf-0-Page_no
Genes (18): FAU, HTR1E, RPS13, RPS15, RPS16, RPS17, RPS18, RPS19, RPS20, RPS21, RPS23, RPS24, RPS25, RPS26, RPS27, RPS28, RPS29, RPS5
